Paper: PMC12287536
Source: Rummagene, which extracts columns of genes from supplementary tables. Genes are given as human symbols even where the study used another organism, and not in the table's order.

Column: 42003_2025_Article_8244.nxml-Table_1-Cell_Surface_Marker
Genes (14): ALCAM, ANPEP, CD34, CD44, CD47, CD59, ENTPD1, ITGA5, ITGB1, MCAM, NT5E, PTPRC, TFRC, THY1

Column: 42003_2025_Article_8244.nxml-Table_1-Gene
Genes (15): ALCAM, ANPEP, CD34, CD44, CD47, CD59, ENG, ENTPD1, ITGA5, MCAM, NT5E, PROCR, PTPRC, TFRC, THY1
